Gene lists read by software from the paper's tables and supplementary files (Rummagene). Names were converted to human gene symbols, whatever the organism studied; row order is not kept.

Genes (13): AHSP BCL11A CCND1 CDKN1A E2F1 GAPDH GATA1 KLF1 KLF3 MKI67 NFE2 PCNA SOX6
Column: Supplementaryfile1.docx-1-Porcine_Gene

Paper: PMC13553742
